Paper: PMC12813212
Gene lists read by software from the paper's tables and supplementary files (Rummagene). Names were converted to human gene symbols, whatever the organism studied; row order is not kept.

Column: fimmu-16-1719827.nxml-Table_1-Source_gene
Genes (26): SH3D19, ZNF766, KATNA1, SIM2, DRC11, HOXD4, PTPRH, TP53TG5, NWD2, PLD5, HERC2, EQTN, TMEM41B, MAGEB18, CHGB, CENPE, COL8A1, FAT2, TTN, SI, MAGEA3, DIDO1, CCDC15, ZSCAN4, ARID4B, ALCAM
